Paper: PMC6056918
Source: Rummagene, which extracts columns of genes from supplementary tables. Genes are given as human symbols even where the study used another organism, and not in the table's order.

Column: 12953_2018_141_MOESM2_ESM.xls-Additional_file_2-Unnamed_18
Caption: horned fetuses (each group was composed of three biological replicates) detected a total of 5**2**  Total number of differentially abundant proteins determined by iTRAQ. (XLS 73 kb)
Genes (57): ACLY ACTN4 AGA AK3 APBB1IP ASPH CD44 CHAD CLU CRYL1 CSPG4 DSC1 DSC3 DSG1 DSP EFEMP2 EPB41L2 FLNB GJA1 GLS GPD2 IQGAP2 IVL KERA KIF13B KRT17 KRT6B LGALS3 MAGI3 MAPRE2 MAPT ME1 MFAP5 MYH9 MYO1B MYO5A MYO6 NCAM1 NDEL1 NGFR PDLIM5 PFN2 PGLS PKP1 PRKG1 QDPR RPS15A SFN SRSF7 TAGLN2 TGM2 THY1 TJP2 UCHL1 USP11 VCL VWF
